Source: Rummagene, which extracts columns of genes from supplementary tables. Genes are given as human symbols even where the study used another organism, and not in the table's order.

Genes (5): PSPH RPL13A PSAT1 PHGDH SHMT2
Column: JEV2-13-e12449-s002.docx-0-Target

Paper: PMC11245686
